Gene lists read by software from the paper's tables and supplementary files (Rummagene). Names were converted to human gene symbols, whatever the organism studied; row order is not kept.

Genes (22): IL3RA, CD8A, CCR6, GZMB, CD19, CCR7, CCR4, SDC1, CD4, CXCR5, CCR3, CX3CR1, CD2, CD24, NCAM1, FCGR3B, IL7R, CD38, CD27, CXCR3, CD14, KLRK1
Column: keag417_supplementary_data.pdf-0-Antigen

Paper: PMC13503008
